Paper: PMC9822106 (part 171 of 178)
Source: Rummagene, which extracts columns of genes from supplementary tables. Genes are given as human symbols even where the study used another organism, and not in the table's order.

Column: pcbi.1010761.s009.xlsx-Fib_GEMs-V5132
Genes (14): ARL4C, NOD2, BANK1, COL11A1, DGAT2, DENND1A, BBC3, ZIK1, MTA2, FRZB, ZNF287, TAF1A, CD83, LRRC8C

Column: pcbi.1010761.s009.xlsx-Fib_GEMs-V5133
Genes (16): NOMO1, CSF1, ZNF689, SEL1L3, METTL22, CSGALNACT1, DLG4, TRAF1, KCNG1, POU2F1, SLC18B1, CTSD, HYPK, ISG20, SH2B2, STK39

Column: pcbi.1010761.s009.xlsx-Fib_GEMs-V5134
Genes (17): SEMA6A, DIP2B, FBXL20, TRAF1, CTHRC1, MAP4K4, FAM221A, TMEM273, ANKRD22, TSC2, SF3A2, WDR7, ZNF783, TOGARAM2, MAD2L1, TMEM176A, ZKSCAN8

Column: pcbi.1010761.s009.xlsx-Fib_GEMs-V5135
Genes (17): LILRA6, IFITM10, GPR162, RASGRP3, GPR183, COL13A1, SULT1A1, LYPD3, IFIT2, TADA2B, TYMS, CCL20, ZNF230, ITGA2, LRRC37B, MALL, KBTBD8

Column: pcbi.1010761.s009.xlsx-Fib_GEMs-V5136
Genes (14): HAL, LAMP3, RBP7, STXBP2, SPNS2, PLXDC1, TBC1D2B, NKD2, PDGFRA, CCDC9, CD79B, PLVAP, AMPD3, PTMA

Column: pcbi.1010761.s009.xlsx-Fib_GEMs-V5137
Genes (16): ZNF142, DGCR2, ELL2, PATZ1, MAP1A, ATP8B2, ARL17A, SH2D3C, FBXO38, LSR, SFRP2, RFXAP, VCAM1, KCNA3, ZBTB14, BANK1

Column: pcbi.1010761.s009.xlsx-Fib_GEMs-V5138
Genes (13): TIPE2, PDP2, CEP162, CKM, CNTNAP3B, ACTL8, IKZF4, HDC, PYROXD2, PCIF1, PRR5L, SPRR2E, F2R

Column: pcbi.1010761.s009.xlsx-Fib_GEMs-V5139
Genes (18): MAPDA, UCHL1, SYTL2, AP5Z1, SPSB2, ADGRF5, OXNAD1, NOMO1, DES, A2M, PIK3CB, ZNF429, USP19, CMKLR1, CES1, APBB3, HOXD9, POU5F2

Column: pcbi.1010761.s009.xlsx-Fib_GEMs-V5140
Genes (17): AREG, MPV17L, CCL21, F13A1, RETREG1, CD69, RBM47, MSMP, LAMA3, MAML2, TMPRSS11D, GPCPD1, SUGP2, TMTC1, FZD10, SPP1, KIR2DL3

Column: pcbi.1010761.s009.xlsx-Fib_GEMs-V5141
Genes (16): SLCO2A1, ZNF439, PLCB1, NINJ2, LINS1, SLC9B1, SLC25A45, ARHGAP18, RHOJ, TIGIT, ZNF273, ZBTB40, LYVE1, BICC1, NPIPA1, H2BC5

Column: pcbi.1010761.s009.xlsx-Fib_GEMs-V5142
Genes (15): USP53, CD34, JAKMIP2, KLK10, TMT1A, TLR4, NLRX1, ZNF765, IER2, PLCE1, IRF4, MASP1, MOB1B, MTMR1, CKAP2

Column: pcbi.1010761.s009.xlsx-Fib_GEMs-V5143
Genes (14): KLHL27, ADGRL2, FUT4, ZNF316, H3C10, ZCWPW1, ITGB8, CDK11A, CTC1, IKZF2, SHC1, TRAPPC2, ITGA2, ZNF793

Column: pcbi.1010761.s009.xlsx-Fib_GEMs-V5144
Genes (19): SLC45A3, GRK3, RGS5, CLEC16A, MMP3, DUOXA2, JAML, SLC43A2, AMT, SUGP2, ITGA4, LRRC15, GEM, RPL7, ECHDC2, TIGD7, CXXC5, LRP2BP, EPHA1

Column: pcbi.1010761.s009.xlsx-Fib_GEMs-V5145
Genes (16): DOP1B, ALDH2, ZFYVE26, TAF4, RCBTB2, SELENOM, RASSF3, IER2, HVCN1, IL33R, NFE2L3, MAP4K2, CAPG, CGRRF1, NSUN5, PPP1R12B

Column: pcbi.1010761.s009.xlsx-Fib_GEMs-V5146
Genes (15): YPEL1, EML2, ANKRD22, MMRN2, CD52, GDPGP1, PCDH12, RELN, ACTR3B, USP19, SATB1, ZNF100, DDIT3, PRR4, CXCR3

Column: pcbi.1010761.s009.xlsx-Fib_GEMs-V5147
Genes (16): TTC21A, NTHL1, ZNF467, PDE1B, TATDN2, TGM2, DIO2, LILRA4, PRKACA, CLEC12A, PAEP, MVB12B, MYLIP, S100Z, PCDH12, DNAJC13

Column: pcbi.1010761.s009.xlsx-Fib_GEMs-V5148
Genes (15): VSIG1, TAPT1, RRN3, PCSK5, NAP1L2, PROB1, CNTRL, SRGN, SLC9B1, MEPCE, ZNF420, TSPYL4, ALPL, LLGL2, CATSPER2

Column: pcbi.1010761.s009.xlsx-Fib_GEMs-V5149
Genes (17): ZNF33A, CEP120, NUP43, ZNF117, SEL1L3, TCFL5, TIPE2, HHEX, HS3ST3B1, OLFML2A, ENO2, ITGB2, ZNF875, CYBRD1, PGBD4, IL1B, ETS2

Column: pcbi.1010761.s009.xlsx-Fib_GEMs-V5150
Genes (15): JHY, HIPK1, CTSW, PAQR8, TOX, TRIB3, ZNF181, ABCD2, SPINK2, SMOC2, C18orf32, DGKA, SOSTDC1, SBF1, ZNF879

Column: pcbi.1010761.s009.xlsx-Fib_GEMs-V5151
Genes (13): IRAG2, TGFB3, DDHD1, MAST3, DIPK2B, DBF4, TM7SF2, PPP2R2B, TCEANC2, ZNF461, NATD1, ZFAT, CYBB

Column: pcbi.1010761.s009.xlsx-Fib_GEMs-V5152
Genes (13): KRT19, NICN1, CATSPER1, SERPINE1, DUSP28, ADGRE2, ELL2, PLEKHG2, IL12RB1, CLEC16A, SPAST, CLCN5, SPINK6

Column: pcbi.1010761.s009.xlsx-Fib_GEMs-V5153
Genes (18): CCL19, GABARAP, PTGDS, ZNF384, MAN2C1, CR1, SLC60A2, MTM1, APOOL, MYBL2, LRRC8D, SLC2A1, EDNRB, PRKCQ, COL5A1, GZF1, PLEKHH2, CRABP2

Column: pcbi.1010761.s009.xlsx-Fib_GEMs-V5154
Genes (16): DOP1B, PIGR, TNK2, PGPEP1, BEND7, TBL1X, FBLN5, SESN3, AASDH, CALD1, ZNF318, GIMAP6, AFF3, TGFB3, SORD, LY6G5C

Column: pcbi.1010761.s009.xlsx-Fib_GEMs-V5155
Genes (16): NCF1, DEPDC5, FES, PRKX, TIE1, AGMAT, NUDT7, PDLIM4, ZNF382, HS3ST3B1, TIPE1, PSME4, GABARAP, PLEK, ESR2, NKAPD1

Column: pcbi.1010761.s009.xlsx-Fib_GEMs-V5156
Genes (18): ITGA10, TRAPPC14, DFFB, CHCHD6, RIC3, LYRM9, PFKFB3, NDE1, ATP8A1, STRN4, TRAF1, LMO7, ANXA3, FBLN7, KYNU, NPIPB5, ZNF429, SDC1

Column: pcbi.1010761.s009.xlsx-Fib_GEMs-V5157
Genes (15): SNX22, CCDC18, GPR171, INPP5A, RBM12B, STX17, PARP16, TRIM35, PLEKHA2, CBX7, CATSPER2, PRKCB, STK36, IL1R1, ZBTB48

Column: pcbi.1010761.s009.xlsx-Fib_GEMs-V5158
Genes (15): DYNLT2, RNF138, H2AC8, MEST, MEOX1, GDPD1, CD52, PLCL2, TSPAN5, PI3, CLDND2, ZNF845, HERC3, IL6R, RPL23A

Column: pcbi.1010761.s009.xlsx-Fib_GEMs-V5159
Genes (15): EPHB6, ZNF677, C20orf204, LTB4R, BCAS3, FCRL6, VCAM1, MLYCD, BRICD5, LRRC26, TPD52, MTERF2, EPCAM, SEMA3C, SERPING1

Column: pcbi.1010761.s009.xlsx-Fib_GEMs-V5160
Genes (16): KIAA0825, NDE1, PDE1B, SOX2, PM20D2, FRZB, ASB2, GRHL1, NOL10, RGS18, ABCC10, GCHFR, BAMBI, FCER1A, PTP4A3, PRSS8

Column: pcbi.1010761.s009.xlsx-Fib_GEMs-V5161
Genes (17): ZNF141, DIO2, PBX4, BCAS4, XPO4, LMTK2, ZNF484, CHRNB1, VWA1, MAN1C1, CHI3L2, ZNF407, PTX3, PALMD, ZNG1B, PEAR1, HEATR3

Column: pcbi.1010761.s009.xlsx-Fib_GEMs-V5162
Genes (16): ZNF26, DERL3, TNFRSF18, CCDC144A, ZCCHC24, LETM2, SOCS7, HELQ, SUMO4, CA11, IL13RA2, GPD2, CYP2R1, ZNF646, YJEFN3, ASGR1

Column: pcbi.1010761.s009.xlsx-Fib_GEMs-V5163
Genes (16): FCHSD2, S1PR1, TENT2, CLDN5, TUBB2B, CEBPD, ZNF765, CENPV, ZNF320, OMA1, NFE2, FDCSP, TTC21A, H4C5, ST3GAL6, KDM6A

Column: pcbi.1010761.s009.xlsx-Fib_GEMs-V5164
Genes (18): TNNI2, GRAP2, SWSAP1, NOMO3, LASP1NB, SAP25, RELL2, POU5F2, GOLGA7B, LGALS1, S1PR5, ZFYVE26, SPRR2A, PHC3, C1QTNF3, JAG2, GDF11, SNCA

Column: pcbi.1010761.s009.xlsx-Fib_GEMs-V5165
Genes (13): TMEM144, ZNF808, ARHGEF15, PAFAH2, NAPB, SNED1, OSBPL7, GASK1B, NHLRC4, ZNF18, PANK3, ICA1L, GPR132

Column: pcbi.1010761.s009.xlsx-Fib_GEMs-V5166
Genes (18): AGAP6, SLC16A6, TCEANC2, SMURF2, HSPBAP1, ZNF507, CD52, CWC22, MDFIC, LMNB1, TMEM154, CD14, HHEX, ANKRD27, USP51, MOB1B, RIPK3, CNEP1R1

Column: pcbi.1010761.s009.xlsx-Fib_GEMs-V5167
Genes (18): TGFB3, ARHGAP18, CTSK, SLAMF1, TPCN2, GZMH, RBP7, ZNF740, LGALS7, TAGAP, KMT5C, SPOCK2, CCDC146, CDH6, PDE7B, MFAP4, APOBEC3D, SCGB3A1

Column: pcbi.1010761.s009.xlsx-Fib_GEMs-V5168
Genes (16): SERPINF1, AGAP2, ZNF230, WNT5A, CSF3R, DEPDC5, TNFRSF9, CYTL1, PLD4, LTB4R, KLRD1, NBPF19, ZNF589, IRAG2, KDM6A, CXCL12

Column: pcbi.1010761.s009.xlsx-Fib_GEMs-V5169
Genes (15): ZNF793, PPBP, LENG8, PLEK, AREG, SARM1, KIR3DL1, FOXN2, ALDH2, NEK8, RFX5, PLCL1, ZFYVE28, HSD17B7, PRSS27

Column: pcbi.1010761.s009.xlsx-Fib_GEMs-V5170
Genes (15): IFI30, CDC42EP3, ENTPD1, CDK5R1, CHRNA1, ZNF518B, S100A9, HPGD, IGLL5, MIA2, TENT5A, TAGAP, CDAN1, USP51, SEL1L3

Column: pcbi.1010761.s009.xlsx-Fib_GEMs-V5171
Genes (17): SPON1, HOXB3, OLIG1, FRZB, PGAP3, CCDC141, C1orf54, ZNF573, ZNF225, NUDT17, MFHAS1, CBX4, ARHGAP29, TMEM87B, FSTL1, TDP1, TANGO2

Column: pcbi.1010761.s009.xlsx-Fib_GEMs-V5172
Genes (17): PTPRN2, ADCY7, CTC1, TNFRSF18, MRPL38, MMP19, FHIT, ZNF514, PDGFD, LAMA3, ENPP4, SLC39A9, ATP6V1E2, ENPEP, TNFRSF21, PTGDS, ZNF107

Column: pcbi.1010761.s009.xlsx-Fib_GEMs-V5173
Genes (17): HCAR3, HASPIN, HAL, KCNJ2, MYO1F, NTRK1, STAP1, FLCN, TBC1D31, ARHGEF26, CD300C, RHPN1, RANBP2, DUSP2, KRT17, PACSIN1, RGS14

Column: pcbi.1010761.s009.xlsx-Fib_GEMs-V5174
Genes (14): YLPM1, SLC8A1, HSD17B7, TMPRSS11D, GATA3, CUL4B, CD68, SMOC2, KLHL9, CLDN11, LMNA, C18orf32, TMEM144, ZNF577

Column: pcbi.1010761.s009.xlsx-Fib_GEMs-V5175
Genes (18): JAG2, PLCL1, SULT1C4, MAGEE1, TARBP1, MAD2L1, ZNF445, C16orf54, NUDT7, KLRF1, H2BC21, RBP1, BEST1, FAM184A, RPS6KA5, PLB1, JAM2, IRGQ

Column: pcbi.1010761.s009.xlsx-Fib_GEMs-V5176
Genes (15): LIPT1, LRIG1, ICA1L, BICDL1, SATB1, CACNA2D3, ZNF80, TRIM59, IRAK2, PHACTR1, LIMS2, ARMC2, CLIP4, OMD, ZBTB37

Column: pcbi.1010761.s009.xlsx-Fib_GEMs-V5177
Genes (15): TGFBR3L, SFRP1, MYO1F, DAPK1, ZNF429, IGFBP7, GIMAP7, ADM, CNTNAP3B, TRAPPC14, CCL23, OTUD7B, TNNI2, TASL, TBKBP1

Column: pcbi.1010761.s009.xlsx-Fib_GEMs-V5178
Genes (16): NUDT17, ZNF600, TNFRSF4, KLHL26, RAB4B, SLA, FBXL17, IFITM3, MXD1, PLXDC2, TDP1, TMED8, SFXN3, ASGR1, ITGB4, TCAP

Column: pcbi.1010761.s009.xlsx-Fib_GEMs-V5179
Genes (17): PRELP, FOXP4, ARMCX4, KANSL1L, AP4B1, PCSK5, CEP350, SPRR2G, PM20D2, PTPRN2, TSHZ1, CES4A, ZNF493, ATP13A2, ELMO1, NOL4L, PARP15

Column: pcbi.1010761.s009.xlsx-Fib_GEMs-V5180
Genes (15): SLCO2B1, YJEFN3, SYNPO2, DENND1A, JAG2, KLHL17, TGFB3, SH2B2, C12orf60, RLN1, MCAM, ADAMDEC1, STARD4, KPNA2, ANKRD35

Column: pcbi.1010761.s009.xlsx-Fib_GEMs-V5181
Genes (16): RC3H2, MS4A7, STAT5B, DGKE, HAS1, RBL1, GKAP1, IGFBP3, ADAMTS5, NOTCH3, BCAS4, MPV17L, KRT13, ADCY7, CIDEB, CYTH3

Column: pcbi.1010761.s009.xlsx-Fib_GEMs-V5182
Genes (16): CSF2RB, SCGB3A1, SPRR2G, EIF4E3, DPT, CASS4, TSPAN32, KCNQ1, SP2, MME, TAF13, CCNYL1, RBM43, NRGN, DGCR8, YPEL1

Column: pcbi.1010761.s009.xlsx-Fib_GEMs-V5183
Genes (18): PRCD, STRADB, MTMR10, CCL21, MEX3C, FDCSP, C1QB, ZNF597, TNFRSF11B, SPRY1, TFPI2, ABCC1, SMIM22, WFDC1, LMTK1, SOCS7, CDH6, LOXL2

Column: pcbi.1010761.s009.xlsx-Fib_GEMs-V5184
Genes (17): ARHGEF6, HIP1R, VAV3, SCG5, LLGL2, MRPL38, NLRC3, SGF29, DOP1A, FKRP, CLEC11A, ZNF385D, ANXA1, SLC18A2, PLXND1, CYB5R1, EDRF1

Column: pcbi.1010761.s009.xlsx-Fib_GEMs-V5185
Genes (17): SNCG, CXCL10, DUSP1, PLCG2, H3-5, CLIC5, COX4I2, POLH, APBB3, ZNF561, RNF135, ASPN, EHF, DLEU7, BEST1, TMEM45A, HSPBAP1

Column: pcbi.1010761.s009.xlsx-Fib_GEMs-V5186
Genes (18): CLEC7A, KLHL21, TIMP1, DNMT3A, SIMC1, SNX22, HMOX1, SNN, SPINT1, MNT, PARP6, SOCS7, TMEM164, ECM2, LFNG, PCED1A, ESAM, CBFA2T3

Column: pcbi.1010761.s009.xlsx-Fib_GEMs-V5187
Genes (17): SPNS2, PIK3AP1, SNCG, VPS9D1, NR2F1, ZNF74, LMO7, LRRC27, L3MBTL4, LIMD1, CPT1A, KANSL3, CLDN10, DYNLL2, TOX2, CEP192, GRAP

Column: pcbi.1010761.s009.xlsx-Fib_GEMs-V5188
Genes (16): PHF2, ZNF385D, CA13, IQCN, ATP6V1E2, SPRR1B, BTG2, ARHGAP26, ABI3, MED16, ZNF383, FBXO28, SFN, CD1C, KCNN4, CMPK2

Column: pcbi.1010761.s009.xlsx-Fib_GEMs-V5189
Genes (16): PTGDS, ZNF500, AJM1, ACOT4, PIK3R3, HMGB2, ARID3B, PRKACA, MILR1, LRRC17, TIAM1, GHRL, SGTB, SLC60A2, ADAMTS9, PDE6G

Column: pcbi.1010761.s009.xlsx-Fib_GEMs-V5190
Genes (13): VNN2, KRT18, CNTNAP3B, INPP4A, GOLGA7B, KLHL6, DUOX2, ZSWIM9, NLRP12, KCNN4, TK1, UBXN2B, ACKR4

Column: pcbi.1010761.s009.xlsx-Fib_GEMs-V5191
Genes (16): CHRNA1, SPATA20, SOD3, DGKE, FBXO41, SFI1, TMEM40, ALPL, CASP2, LDLR, PIGN, FPR1, BEND7, ALG11, MAP3K14, KLK6

Column: pcbi.1010761.s009.xlsx-Fib_GEMs-V5192
Genes (17): GPX1, ERO1B, HAS1, RHOT1, TMEM191B, SOX9, CD34, GFOD1, SNAPC4, ZC2HC1C, EBI3, AMY2B, SMKR1, GBP5, CKAP2, PTGES, NEK9

Column: pcbi.1010761.s009.xlsx-Fib_GEMs-V5193
Genes (15): RAB30, PHKG1, PHLDA1, KSR1, ANKRD13A, TLR7, NRG1, SLC35E2B, TNNI2, PFKFB4, ZNF256, ZFYVE28, CUL5, ALOX5AP, PPOX

Column: pcbi.1010761.s009.xlsx-Fib_GEMs-V5194
Genes (16): SNX20, INO80B, ICA1L, FBXW8, NAPB, SOD3, WBP1, KLF5, RFX7, LDLRAD4, ZBTB39, PDZD4, TARS3, TMEM170B, RHOU, GFOD1

Column: pcbi.1010761.s009.xlsx-Fib_GEMs-V5195
Genes (17): NAPB, ZNF280C, LAMB3, CD86, CCDC102B, AGAP2, HSPA6, CNNM2, EIF4E3, KBTBD8, STXBP6, SPINK6, STRIP1, IL1RN, SRGAP3, OLFML3, C1S

Column: pcbi.1010761.s009.xlsx-Fib_GEMs-V5196
Genes (15): GALC, CLCN5, KRTDAP, MESP1, TSC2, SH3BGRL2, IER2, SLC2A14, PTGS1, PPP1R14A, ZNF564, SWT1, CPNE5, STRADA, RETN

Column: pcbi.1010761.s009.xlsx-Fib_GEMs-V5197
Genes (17): GPC3, IFNG, ELMO1, SMOX, DUOX1, SPRR1B, FBXO38, EREG, CFB, SCX, ELF3, MTHFR, FAM13C, MMP11, ZBTB34, SH2D3C, TRUB1

Column: pcbi.1010761.s009.xlsx-Fib_GEMs-V5198
Genes (17): IVL, OASL, NKG7, TRAPPC10, GSTA1, ASS1, BATF, HIVEP2, KCNE3, TBC1D19, LRRC7, SSTR3, GIMAP6, ARRDC2, TINAGL1, SULT1A3, RUNX2

Column: pcbi.1010761.s009.xlsx-Fib_GEMs-V5199
Genes (16): IGFBP4, UBE4B, HHEX, LILRA2, CPLX1, IL13RA2, DDI2, TARS3, HAGHL, DEPDC5, WNT5A, GTPBP10, GPA33, PSCA, PCSK1N, UBAP1L

Column: pcbi.1010761.s009.xlsx-Fib_GEMs-V5200
Genes (16): SEC24D, ALDH2, C1QTNF3, NBPF20, CD5, PIK3R3, POU3F1, DOCK11, OTUD7A, EPB41L3, E2F5, LILRA1, MYCT1, MEST, FOXO4, RASSF7

Column: pcbi.1010761.s009.xlsx-Fib_GEMs-V5201
Genes (17): NBPF19, APAF1, DIRAS3, HOMER1, SNX29, MINDY1, ZNRF1, LMO7, SFR1, ATP10A, CIDEB, ADIRF, ZNF615, GDPGP1, NAP1L3, FCGR3A, TMEM170B

Column: pcbi.1010761.s009.xlsx-Fib_GEMs-V5202
Genes (18): TRIM5, CEP120, SLC9A9, TACSTD2, MFAP4, HSPA1B, CLDN4, TGM1, ALDH1A3, CLEC4D, CEMIP, VPS13D, CLU, CDCA7, KIF13B, DUSP4, PLEKHN1, L1TD1

Column: pcbi.1010761.s009.xlsx-Fib_GEMs-V5203
Genes (17): STAB1, SOX17, NOD2, RNF144B, GPR132, GNA13, FKBP4, RCSD1, DISC1, NUDT7, GAS1, CEBPA, NSG1, CSF3R, NFE2, OLR1, FDXACB1

Column: pcbi.1010761.s009.xlsx-Fib_GEMs-V5204
Genes (15): FIG4, ARAP2, LPAR2, KLHL8, GCNT1, BORCS6, NPC2, GIMAP5, CDYL2, ASRGL1, LDB2, STRADA, TTC21B, RASSF7, ZNF296

Column: pcbi.1010761.s009.xlsx-Fib_GEMs-V5205
Genes (14): NNMT, CD27, MSI2, TACSTD2, TGFBR3, ITGAM, SERPINI1, SLX4, EPHB6, TMEM267, EEIG1, CCDC3, ANKRD36C, HAL

Column: pcbi.1010761.s009.xlsx-Fib_GEMs-V5206
Genes (16): SGTB, NUAK2, SPRR2D, APOD, RAB27B, PYROXD2, ZFYVE26, RASA2, NCOA2, F13A1, INSR, SATB1, SPRR2A, SPRR2F, TLR2, FIBIN

Column: pcbi.1010761.s009.xlsx-Fib_GEMs-V5207
Genes (14): BDKRB2, SLITRK4, PATZ1, PAPPA, FAM199X, ARHGAP25, RRAGB, ZNF573, POLR2J2, ZNF251, DMGDH, EFNA1, LAMB3, DYNLT2

Column: pcbi.1010761.s009.xlsx-Fib_GEMs-V5208
Genes (17): VNN2, CD6, KRT19, ZNF318, TLR4, KCNMB3, H2BC11, DPY19L3, JAK3, PELI2, ZG16B, SGMS1, EIF4E3, C16orf54, ZNF335, BAMBI, SECTM1

Column: pcbi.1010761.s009.xlsx-Fib_GEMs-V5209
Genes (17): LILRA2, COL6A1, NCOR2, GDF15, AKAP7, ZBED2, SCN9A, PLXNC1, TMOD2, PRRT2, PDLIM3, DDIT3, OCLN, MDK, SP4, SORT1, GPR132

Column: pcbi.1010761.s009.xlsx-Fib_GEMs-V5210
Genes (15): KDR, MYEF2, ABHD15, EMILIN2, RPUSD2, CES2, KRT5, FAXDC2, SEC31B, ZNF600, PPP1R14A, LLGL2, ZSWIM1, SLN, KLRG1

Column: pcbi.1010761.s009.xlsx-Fib_GEMs-V5211
Genes (19): ENHO, SLC25A35, TNNC2, MFAP4, NICN1, ZNF699, ZNF775, HOXD8, CXADR, GCNT2, SHROOM4, DENND2C, PLAGL2, PRDM15, SPRR2G, DBF4B, ASPN, KRT80, ADA

Column: pcbi.1010761.s009.xlsx-Fib_GEMs-V5212
Genes (17): PIGN, COL19A1, DGKD, IER5L, FANCA, MAFB, OLFML2A, BICRAL, ASRGL1, TMEM191C, AMT, TRABD2A, FIBIN, GNAO1, ZNF275, KIAA0040, PPM1F

Column: pcbi.1010761.s009.xlsx-Fib_GEMs-V5213
Genes (15): NOMO1, CD93, ZNF738, APOD, MXRA5, NINL, MNMIP1, MAFF, SOX9, AKR1C2, EMB, CAVIN2, PNPT1, CFD, SLC26A11

Column: pcbi.1010761.s009.xlsx-Fib_GEMs-V5214
Genes (16): FMNL3, CH25H, CTBP2, SLC23A2, SLC5A3, APLN, EXOC6, TTC13, JAKMIP2, CDKN2A, CLDN4, NAPEPLD, PRSS22, XPO7, CCL19, TYROBP

Column: pcbi.1010761.s009.xlsx-Fib_GEMs-V5215
Genes (18): TC2N, STC1, TOP2A, MAFB, APLN, C2orf69, PLEKHO2, UNKL, KRT18, SLC30A1, CRCT1, VPS13A, ZNF319, CRABP1, HEG1, HACD4, GJB2, SLC25A38

Column: pcbi.1010761.s009.xlsx-Fib_GEMs-V5216
Genes (13): PALMD, DCAKD, TTC7A, FABP5, FOS, ZNF821, VPS52, MARCO, RIPK2, RETREG1, IGSF8, LILRA2, KCNJ8

Column: pcbi.1010761.s009.xlsx-Fib_GEMs-V5217
Genes (11): KIAA1328, ZBED4, REV3L, DOT1L, ERMAP, TLR8, H2AC25, CD14, SDC1, RENBP, KPNA5

Column: pcbi.1010761.s009.xlsx-Fib_GEMs-V5218
Genes (18): TIAM1, BLTP2, IGSF6, LRRC2, JAKMIP1, FTL, CADM1, SLFN13, TRPV2, ZNF611, QRSL1, ECM2, CHUK, AMIGO2, NFE2, CCDC184, ZNF548, RAB37

Column: pcbi.1010761.s009.xlsx-Fib_GEMs-V5219
Genes (18): KBTBD8, NAPEPLD, SMARCD3, SRGAP3, ICA1, SENP5, GHRL, NSMAF, ZNF284, IL18RAP, GCHFR, PIGB, PLCB2, HBB, BCKDHA, CKAP2, JAML, CBX4

Column: pcbi.1010761.s009.xlsx-Fib_GEMs-V5220
Genes (17): SPSB2, CCDC88B, TMEM182, TUBB, CEP78, FGF4, MLLT11, ZNF570, TMEM192, SDC1, RIMKLB, ZNF253, SCYL3, GRAP, GPR82, RPS3A, XPC

Column: pcbi.1010761.s009.xlsx-Fib_GEMs-V5221
Genes (16): POLD4, COL6A2, TEPSIN, CTC1, TMEM161B, NCOR2, LFNG, BCDIN3D, BIRC3, ARHGAP19, SERPINE1, SERPINI1, LY75, PLAG1, PRKAR2B, FAM184B

Column: pcbi.1010761.s009.xlsx-Fib_GEMs-V5222
Genes (16): TMEM154, TGFBR3L, DGCR8, SULT1A3, SLC36A4, ACKR4, JAKMIP2, IGSF22, LCAT, PIK3R3, STMN1, UBA7, KLHL26, C1R, SRCAP, GREM1

Column: pcbi.1010761.s009.xlsx-Fib_GEMs-V5223
Genes (15): AP5M1, LILRB3, POMC, TNFRSF10D, ZNF671, S100A12, DIO2, USP9Y, KRABD5, SAMD3, CYP1B1, RAB30, TM6SF1, TIE1, KLF8

Column: pcbi.1010761.s009.xlsx-Fib_GEMs-V5224
Genes (17): TBXAS1, RANBP6, ZNF775, SETBP1, DOP1B, PRKCH, SNAPC4, AGO4, PRKCB, MATK, DPT, PNMA5, CAPRIN2, GALNT6, RELL2, RASSF6, ZFAT

Column: pcbi.1010761.s009.xlsx-Fib_GEMs-V5225
Genes (17): GPRC5A, PLVAP, CHRNA1, SEC31B, GADD45G, RAB24, FAM117B, IL11RA, SLAMF9, SMAD9, TGM2, ZNF41, KREMEN2, GMPR, ARHGAP25, TPRN, ZFP62

Column: pcbi.1010761.s009.xlsx-Fib_GEMs-V5226
Genes (17): HARBI1, FLT4, SCGB3A1, FGF7, SFRP2, SWT1, HOXD9, LARP4B, QPCT, SLC7A11, ARRB1, MT1G, PIGR, PSTPIP2, KIR3DL2, TRIM5, SEMA6B

Column: pcbi.1010761.s009.xlsx-Fib_GEMs-V5227
Genes (17): SLPI, TADA2B, NAA40, SNX22, SLC25A45, FSD1, KDM5C, KAT2B, TIRAP, ARL17B, CD200, LTB, HP, SULT1C4, SPARCL1, NLRX1, PSTPIP2

Column: pcbi.1010761.s009.xlsx-Fib_GEMs-V5228
Genes (16): EPB41, KIR3DL2, ATOSB, NLRP3, AP4B1, UIMC1, EFEMP1, FXYD6, PRSS27, RAPGEF3, SWT1, ZNF680, NOSTRIN, DENND2D, S100A12, DHRS9

Column: pcbi.1010761.s009.xlsx-Fib_GEMs-V5229
Genes (13): ZNF225, CD83, MB, VMO1, CMTM2, CXCL10, ZNF778, NBPF12, DKK1, ADTRP, ZNF121, CLCA2, TNC

Column: pcbi.1010761.s009.xlsx-Fib_GEMs-V5230
Genes (18): TWIST2, HERC6, GMPR, KCTD20, ZNF689, ZNF559, DDX39B, BCO2, ASGR1, ZNF320, ACTA2, GJB2, FLT4, FCRL6, ZNF8, ZNF726, TLR4, ARID3B

Column: pcbi.1010761.s009.xlsx-Fib_GEMs-V5231
Genes (15): CAPN10, ADIRF, RLN1, RNF43, SLA2, LRCOL1, FBRSL1, TNFRSF25, CAVIN2, KCNA3, GDPGP1, SHROOM1, MMP12, TFEB, LMO7

Column: pcbi.1010761.s009.xlsx-Fib_GEMs-V5232
Genes (17): RNGTT, SLC9A8, FLOT2, PABPC1L, NOP9, FBN2, PTGER4, PATJ, TPK1, C20orf204, PRELP, SUGP2, ZNF585B, PBX4, KLF5, EPCAM, SLC4A8

Column: pcbi.1010761.s009.xlsx-Fib_GEMs-V5233
Genes (19): MICB, GPATCH1, NEMP2, ZNF507, ZNF792, FZD10, SERP2, CCL3L3, FILIP1, CD83, RIC3, ANKMY1, DOP1A, CXCR5, ATAD2, RBM27, TNFRSF25, NPTN, BACH2

Column: pcbi.1010761.s009.xlsx-Fib_GEMs-V5234
Genes (16): AKR1B10, H1-3, NAA40, GPBAR1, PTGER2, ITPR2, HBB, TIPE2, DAPK2, SIRPA, TLR4, SNX18, ZDHHC21, TCIM, TVP23C, FBLN2

Column: pcbi.1010761.s009.xlsx-Fib_GEMs-V5235
Genes (16): TMEM120B, NRG1, OLFML2B, IGF2R, PTPN22, TM7SF2, ZNF585A, KPNA5, IL18R1, GDPD1, KCNMA1, ACP3, PLEKHG3, CALML3, TSPAN2, SHTN1

Column: pcbi.1010761.s009.xlsx-Fib_GEMs-V5236
Genes (14): VAV3, C2CD2L, TAPT1, DCN, TNFSF10, FAM53B, ANKRD49, RNASEL, ATP2A3, CXCL10, TRIM5, SPINT1, SEPSECS, NUPR1

Column: pcbi.1010761.s009.xlsx-Fib_GEMs-V5237
Genes (17): ANKRD52, GTSF1, MINDY1, PCED1B, FAM78A, MT2A, DCAF1, BATF, ZNF518B, KLHDC7B, SPINK6, CD33, SEMA3A, RGS9, UBXN2B, DMKN, CCDC57

Column: pcbi.1010761.s009.xlsx-Fib_GEMs-V5238
Genes (19): RAMP3, FABP5, RASSF7, PDE4DIP, RHOJ, PIM2, CNEP1R1, FAM193B, IRAG1, KLHL17, PPM1M, MATN3, SLC16A3, ZNF589, SPTSSB, PIK3C2B, TFPI2, TRAPPC2, TAGLN

Column: pcbi.1010761.s009.xlsx-Fib_GEMs-V5239
Genes (17): SLC2A11, IGFBP3, DSC3, MBD6, RIC8B, RGS18, HMG20A, RANBP6, HSPA1L, CLDN11, FAP, TRAPPC2, TRIQK, DPP4, FIBIN, GTF2IRD2, F5

Column: pcbi.1010761.s009.xlsx-Fib_GEMs-V5240
Genes (16): MASP1, GCHFR, FBXO48, CCDC159, DSP, LY6G5C, PELI1, CCDC146, OLFML3, DIPK2B, RBM43, C2, PLA2G7, PLAGL2, DUSP2, NDOR1

Column: pcbi.1010761.s009.xlsx-Fib_GEMs-V5241
Genes (17): RAPGEF1, LY86, QPCT, ARID3B, FAM110D, SNAPC4, NLRP12, CPA5, SCYL3, CAVIN2, ZNF304, XPO4, USP9Y, CRABP1, AMPD3, TF, CADM1

Column: pcbi.1010761.s009.xlsx-Fib_GEMs-V5242
Genes (17): GK, TRPV2, RGPD5, ABCD1, RASSF2, PHC1, ITGA4, KIAA1958, FOLR3, IL18RAP, MSH3, PTCH1, FMO4, PHLDB3, UNC13D, PCLAF, FANK1

Column: pcbi.1010761.s009.xlsx-Fib_GEMs-V5243
Genes (15): PMCH, S100A12, TLR4, TCEANC2, MACC1, AKAP5, FABP5, ANKMY1, TADA2B, MT1E, TSPAN32, ALG6, ZNF280C, AQP3, THBS1

Column: pcbi.1010761.s009.xlsx-Fib_GEMs-V5244
Genes (18): SERF1A, GPR183, PLA2G2A, ZNF468, ABHD3, CCL3L3, RALGPS2, COL5A2, VSTM1, TYMS, ALPL, AFF1, LRRC75A, HSPB1, NEIL1, SMAD1, CEP192, RASSF7

Column: pcbi.1010761.s009.xlsx-Fib_GEMs-V5245
Genes (15): CNR2, KLHL17, IL24, BCAS4, ZNF345, KLK11, MFAP5, SPN, CCP110, LRRC69, SLAIN1, CCL28, SERINC5, ZNF230, NINJ2

Column: pcbi.1010761.s009.xlsx-Fib_GEMs-V5246
Genes (16): PNP, DUSP18, DGKA, CLIP4, KCNK12, SULT1B1, FIBIN, CD160, ZNF880, CXCL1, TMEM176A, PLBD1, DYNLT2, ZNF764, RUBCNL, BCAS4

Column: pcbi.1010761.s009.xlsx-Fib_GEMs-V5247
Genes (17): H2AC25, TIRAP, MYL1, PDE6G, CD38, SLC40A1, DFFB, KIAA0586, USP53, CENPV, ATOSA, RETN, CYP1B1, RNASE6, CENPF, TMTC2, HERC5

Column: pcbi.1010761.s009.xlsx-Fib_GEMs-V5248
Genes (17): TMEM176B, SERPINF1, LTB4R, SYNJ1, HBA2, ZNF91, POLR2J2, TMEM229B, FAM117B, ATP6V0A2, PDZD4, EPHX2, SERPINH1, BTK, ETV7, TMEM135, GPR162

Column: pcbi.1010761.s009.xlsx-Fib_GEMs-V5249
Genes (15): HELLS, LIMD1, SAT1, GDPD5, ADAMTS10, SIT1, ARAP3, B3GNT7, TAF8, CCL8, KMO, B3GNT5, SYK, NINJ2, MMP3

Column: pcbi.1010761.s009.xlsx-Fib_GEMs-V5250
Genes (15): SLC4A7, TMUB2, CCDC159, HRH2, DOCK10, IRAK2, SLC25A20, S100A16, ABCB1, RAD17, TDP1, LGALS9B, ZNF257, ZNF320, IDNK

Column: pcbi.1010761.s009.xlsx-Fib_GEMs-V5251
Genes (14): GPRC5A, DDHD2, LYZ, NRP2, NFE2L3, UXS1, CKAP2, PRKCH, RHPN1, TNFRSF11B, ZFYVE26, ARHGAP11B, COL1A2, ETV2

Column: pcbi.1010761.s009.xlsx-Fib_GEMs-V5252
Genes (16): KRT16, APAF1, LYPD2, SLC51A, LYZ, GPC3, TAS2R4, HAS2, PTGER2, LAMP5, TNFRSF10A, IRAG1, CPE, ZNF10, SFRP1, PIEZO2

Column: pcbi.1010761.s009.xlsx-Fib_GEMs-V5253
Genes (19): MAP3K14, CARMIL2, ELMO1, IL10, SESN2, FST, TRMO, SH2D1A, MAP2K6, JAKMIP2, HOXD8, TSHZ1, FCHSD1, RINL, DUOX2, P2RY11, TIE1, ZNF592, JCHAIN

Column: pcbi.1010761.s009.xlsx-Fib_GEMs-V5254
Genes (17): NOP9, CTSD, PNP, IRF4, PLVAP, ZNF527, TP53I11, PIP, AIF1, NDOR1, SUMO4, DSC2, EXTL3, NCAM1, MMP1, COL11A1, LIG4

Column: pcbi.1010761.s009.xlsx-Fib_GEMs-V5255
Genes (15): CSF2, C1QTNF3, SYNJ1, ARHGAP26, ZNG1B, CLDND2, DRC12, RASD1, GPR132, GAS7, IGF2, EGLN3, ZNF345, UBASH3A, ZNF335

Column: pcbi.1010761.s009.xlsx-Fib_GEMs-V5256
Genes (18): ZNHIT6, IGLL5, ZNF319, SP140, CHKB, SLC16A13, CEBPD, DUSP18, PTPRS, MMP7, POU2F2, CUTC, CKM, PALM, TESC, ZNF585B, BCAM, ESAM

Column: pcbi.1010761.s009.xlsx-Fib_GEMs-V5257
Genes (18): RFX7, FRMD4B, SCAI, ZNF844, FAM174B, APOD, ZBTB20, PMCH, BRSK1, PGF, FBXO33, PTPRJ, CHST15, ARHGEF3, BLM, BAG3, FAM221A, TXNDC16

Column: pcbi.1010761.s009.xlsx-Fib_GEMs-V5258
Genes (15): ARL17B, ATP7A, MCAM, CD3G, BATF, ZDHHC21, ZNF92, CEP192, PIK3R3, NFATC2, POLH, ZNF74, NR2C2, GPR27, PCOLCE

Column: pcbi.1010761.s009.xlsx-Fib_GEMs-V5259
Genes (13): IL13RA2, OCLN, RELL2, CSTB, TCAF2, SLC46A3, ZNF862, CMPK2, HSF4, TIGD7, FCER1G, MYO5A, SYTL2

Column: pcbi.1010761.s009.xlsx-Fib_GEMs-V5260
Genes (18): BRWD3, MYLK, GPR132, CD96, CA13, ETV7, ZNF217, CLCN5, RBKS, MTG1, SOX9, STK39, CCDC136, SBSN, TNFRSF4, PCDH17, CCL28, FGFBP1

Column: pcbi.1010761.s009.xlsx-Fib_GEMs-V5261
Genes (16): GPX1, KCNA3, MMP3, CD79B, EGFL6, ADAMTS9, EGLN3, MCEMP1, CEP250, STC1, TIGD7, SMAD9, FCRLA, GGA2, PABIR3, MS4A4A

Column: pcbi.1010761.s009.xlsx-Fib_GEMs-V5262
Genes (19): PAFAH2, DNAAF1, ZNF747, ABHD5, ZNF184, SLC35A3, ACTG2, IFI44L, SP4, TCIM, TC2N, CLDN7, ADGRE1, DEFB4A, TRANK1, FGFBP2, BGN, WDR7, SCGB1A1

Column: pcbi.1010761.s009.xlsx-Fib_GEMs-V5263
Genes (16): SRGAP3, S100P, HACE1, MAP2K6, TLR7, NEK9, EREG, LUM, CORO7, TTPAL, DOP1B, YOD1, C19orf38, CARNMT1, ZFP62, MTM1

Column: pcbi.1010761.s009.xlsx-Fib_GEMs-V5264
Genes (13): C2CD5, CD72, TMEM158, CEP162, NTRK1, ZAP70, LRRC25, GCH1, LBH, THBD, SAMTOR, SPAST, SYTL3

Column: pcbi.1010761.s009.xlsx-Fib_GEMs-V5265
Genes (15): CD200, CCDC3, ERMP1, MMP11, PLEK, TDP1, GLE1, POC5, DIABLO, CCL11, DIPK2B, LAYN, NAA40, KPNA6, GZMA

Column: pcbi.1010761.s009.xlsx-Fib_GEMs-V5266
Genes (18): MEST, SLC16A13, APOBEC3A, ROBO4, STEAP4, ZNF273, GZF1, CD28, FBXW4, PDE9A, TBC1D10B, TCOF1, CEBPB, CRABP2, S1PR2, ACCS, UTY, EDNRB

Column: pcbi.1010761.s009.xlsx-Fib_GEMs-V5267
Genes (13): HS3ST3B1, FRZB, SLC17A5, SLC35A3, ZBTB37, APOBEC3A, NTS, ALDH2, WFDC2, ERO1A, ZNF227, LDB2, ASPHD2

Column: pcbi.1010761.s009.xlsx-Fib_GEMs-V5268
Genes (17): POU5F2, INPP4B, MTMR1, LTB4R, MICAL2, TP53I11, ZNF385D, ITIH5, AFF1, ZNF839, ZNF775, DAPK2, TMEM62, STATH, CACUL1, FAM78A, PDK1

Column: pcbi.1010761.s009.xlsx-Fib_GEMs-V5269
Genes (17): SLC16A6, DSP, ZNF595, PIK3AP1, KLRB1, CSTB, MTUS1, BRSK1, TNFRSF11B, DIRAS3, IL4I1, CYP4V2, CX3CR1, MADD, GZMK, ADIRF, PDE3B

Column: pcbi.1010761.s009.xlsx-Fib_GEMs-V5270
Genes (17): MTG1, PTGES, PDE3B, MCOLN1, PDE2A, ATP2A3, IL10RA, DUSP18, TASL, SPATA13, FCGR3A, TRAF5, CYB5R5, RGS9, MAGT1, ZC3H10, ID2

Column: pcbi.1010761.s009.xlsx-Fib_GEMs-V5271
Genes (15): EIF4E3, HSPA6, PROSER3, CXCL6, CD101, SYNPO2, SFRP2, ZNF773, SLFN12L, KCTD2, SNAP47, ICA1, OPRM1, GPX2, MRC1

Column: pcbi.1010761.s009.xlsx-Fib_GEMs-V5272
Genes (14): C2CD3, PROSER1, SPN, ASS1, AKAP5, DUSP28, RAB11FIP4, ASNS, IL4I1, HPSE, SYNPO, TMEM164, RAMP1, TTC31

Column: pcbi.1010761.s009.xlsx-Fib_GEMs-V5273
Genes (16): SBSN, PIK3R3, TMEM144, EMCN, FKBP4, FABP4, RAB24, SERINC2, PAXIP1, ACSM3, CD7, ADA2, GSAP, MEOX1, ERMN, CD200R1

Column: pcbi.1010761.s009.xlsx-Fib_GEMs-V5274
Genes (15): WASHC2C, SERP2, CA9, PRSS27, KLHL6, ID1, CDKN3, RBM47, C1orf162, DEGS2, BTLA, HP, NCDN, ABL2, CLEC5A

Column: pcbi.1010761.s009.xlsx-Fib_GEMs-V5275
Genes (16): DUOX2, SIMC1, ECM2, GPR18, BTN3A1, ADAM12, MBD2, CDKN2A, IL1RN, CD38, SLA2, MICAL3, ACVRL1, H2BC15, NUSAP1, NAIP

Column: pcbi.1010761.s009.xlsx-Fib_GEMs-V5276
Genes (16): HOPX, GATA2, VAV1, FZD3, HFE, AP4B1, S1PR1, KCNE4, RGL4, ABCA5, PLAGL2, FGR, FBP1, FGFBP3, GCC1, CA2

Column: pcbi.1010761.s009.xlsx-Fib_GEMs-V5277
Genes (16): PPP1R16B, ST8SIA1, KLF5, AJM1, CD4, ZGLP1, REM2, LRRC25, LAMA3, FAM221A, PDK4, TGFBR3, CXCL11, APOLD1, IKZF4, WASHC1

Column: pcbi.1010761.s009.xlsx-Fib_GEMs-V5278
Genes (19): LYG2, TXN, CACNA2D3, POMC, CEP192, USP19, TXNIP, NBPF14, DTHD1, IRF8, TMPRSS11E, H2BC15, PPP1R12C, IL13RA1, AHNAK2, ZNF682, LRRC2, SLA, ACTB

Column: pcbi.1010761.s009.xlsx-Fib_GEMs-V5279
Genes (15): IFITM10, ZNF564, RNF157, TBC1D9, SMIM5, ZFYVE26, MACC1, TRMT2B, SDC1, ASB8, SLA, RRN3, CCDC18, S100A6, RND1

Column: pcbi.1010761.s009.xlsx-Fib_GEMs-V5280
Genes (14): CATSPER1, SLA2, GLUL, RPS27, TMPRSS11A, AKR1C2, TTC9, LYPD2, PPIF, PHLPP2, CCDC146, SBF1, MYSM1, TMTC2

Column: pcbi.1010761.s009.xlsx-Fib_GEMs-V5281
Genes (14): GRIPAP1, CCL4, NFAM1, NTRK1, NABP1, CLK2, GGT5, TLR2, LCAT, ZFP82, MANBA, SENP7, WNT10A, RNASE1

Column: pcbi.1010761.s009.xlsx-Fib_GEMs-V5282
Genes (15): SLITRK4, BCAT1, MCTP2, SEMA6A, RBM41, RCAN2, GTPBP10, P2RX7, SEMA3A, GJB2, AJM1, ZNF829, TM4SF18, HMGCR, S100P

Column: pcbi.1010761.s009.xlsx-Fib_GEMs-V5283
Genes (13): SYNJ1, HIC2, EPCAM, CENPF, NDRG2, TMEM181, UBASH3A, PDGFB, SARDH, SPINT1, ZNF169, CCL22, PTN

Column: pcbi.1010761.s009.xlsx-Fib_GEMs-V5284
Genes (15): PLCH2, ZBTB18, KLRD1, ACSM3, ZNG1B, PDP2, SLC16A6, FCMR, CNOT6, CFD, CPEB3, CRTC1, C19orf47, CLCN7, SLC24A4

Column: pcbi.1010761.s009.xlsx-Fib_GEMs-V5285
Genes (17): NKD2, SEMA3B, FRAT1, ZFP30, DOCK2, DENND1A, GRAMD1B, ZBTB37, MANBA, STAB1, DISC1, DSC3, ATP13A3, IL3RA, ENO3, CEBPA, HHEX

Column: pcbi.1010761.s009.xlsx-Fib_GEMs-V5286
Genes (14): KLHDC7B, ADPRH, KCTD18, CCL3, ATP1B1, IL12RB1, METTL3, PAGE2, GPX3, SLC40A1, TRPV2, CLEC4A, PPBP, RFX2

Column: pcbi.1010761.s009.xlsx-Fib_GEMs-V5287
Genes (17): ZNF43, CRTC1, ZBTB41, CHST15, COL6A3, CXCL12, RADX, CEACAM21, PHF6, FES, ACKR1, ZSCAN5A, USP35, OLFML2A, PTPN22, KSR1, KANK3

Column: pcbi.1010761.s009.xlsx-Fib_GEMs-V5288
Genes (17): SECTM1, PIF1, KDM4C, AMY2B, CD69, ARAP3, ZNF776, E2F5, EMCN, CXCR6, EPB42, RNASEL, DDX51, MYH11, FGF7, METTL16, GATA3

Column: pcbi.1010761.s009.xlsx-Fib_GEMs-V5289
Genes (18): AMIGO2, PAPPA, ZNF169, SCT, DOCK10, TAFA2, NTRK2, P2RY11, BIRC3, CYP3A5, PLA2G6, OTUD3, PHKA2, FRAT2, SLAMF1, RASGRP4, BEX2, TOPORS

Column: pcbi.1010761.s009.xlsx-Fib_GEMs-V5290
Genes (18): UBE3D, CCR10, CXCL12, ZNF587B, CNR2, LRRC75A, SMAGP, DFFB, MAST3, PCDH1, RGS1, PCSK5, ARID3B, CYSRT1, PRKX, RAB33B, SH2B3, ZNF669

Column: pcbi.1010761.s009.xlsx-Fib_GEMs-V5291
Genes (16): IRGQ, CCDC146, F2RL3, GNA15, SYT15, TTC39B, H2BC15, FAM184A, WBP2NL, FAM162B, HCAR2, ABCA5, TOX, CXCL9, TOP2A, PLEKHG3

Column: pcbi.1010761.s009.xlsx-Fib_GEMs-V5292
Genes (17): DAGLB, TEP1, IKZF3, ADAMTS10, PRKACA, USP35, PDZD4, NUSAP1, B3GNT7, TMEM88, SLC2A11, INSL3, IPCEF1, LILRA2, ZNF780B, DUOX1, TSPAN2

Column: pcbi.1010761.s009.xlsx-Fib_GEMs-V5293
Genes (12): UGDH, BCL2L11, PLAU, CXCL10, F8, SNAI2, FNDC1, ZNF595, HPSE, TRAK2, LOXL2, SELE

Column: pcbi.1010761.s009.xlsx-Fib_GEMs-V5294
Genes (18): RAB12, ZCWPW1, EGR2, SCAI, POSTN, COL1A1, ANKRD35, SORL1, S1PR1, RALGDS, SYT11, ESYT2, PRR12, GMEB2, H2BC11, SDC4, KLF4, SPI1

Column: pcbi.1010761.s009.xlsx-Fib_GEMs-V5295
Genes (13): SYNGR1, ZBTB40, AMY2B, MCEMP1, APOBEC3F, EMB, GDF15, FBRS, GPRC5A, CCL7, VPS13A, IGFL2, HSH2D

Column: pcbi.1010761.s009.xlsx-Fib_GEMs-V5296
Genes (15): ANXA3, GAS7, SYNJ1, MPZL3, ATAD2, IPMK, NBPF3, RPGR, TM4SF1, GLT1D1, BCAS1, ATP10A, SLA2, COL3A1, XPO7
